Paper: PMC6283862
Gene lists read by software from the paper's tables and supplementary files (Rummagene). Names were converted to human gene symbols, whatever the organism studied; row order is not kept.

Column: 41388_2018_370_MOESM13_ESM.xlsx-SF1-Correlation_with_SIRT1_level
Caption: Supplementary Table S2
Genes (11): CD44, SOX2, BMI1, ERAS, ALDH1A1, KLF4, SOX15, NANOG, ALDH1A3, SALL4, MYC

Column: 41388_2018_370_MOESM1_ESM.docx-0-Correlation_between_4_factors_and_age-related_genes_in_breast_cancer_cells
Caption: program, and 8 of the 75 are reversely correlated with ALDH1A1/3 or CD44 (Table **S1**)  Supplementary Information
Genes (72): NFKB2, ALDH1A3, FOXM1, HSPA9, AR, ESR1, POLG, HIF1A, FOXO4, PIN1, MYC, CD44, GRB2, EGFR, SNCG, SST, ATM, TERF2, TGFB1, BSCL2, GHR, SOD2, IGFBP3, TXN, XRCC5, NFKB1, TERF1, PROP1, SIRT1, TFAP2A, SOX2, PLAU, HRAS, CEBPA, HELLS, FGFR1, BLM, WRN, NR3C1, EEF2, RET, KLF4, PRKDC, POU1F1, IL7R, ABL1, SHC1, LEP, STAT3, PDPK1, E2F1, NANOG, BRCA1, INSR, FEN1, HSP90AA1, PARP1, LRP2, ALDH1A1, MAPT, COQ7, GHRH, STAT5A, RPA1, PRKCD, TOP2A, EPOR, ERCC3, LMNA, STAT5B, PML, AKT1

Column: 41388_2018_370_MOESM1_ESM.docx-0-Correlation_between_4_factors_and_age-related_genes_in_breast_cancer_cells_3
Caption: program, and 8 of the 75 are reversely correlated with ALDH1A1/3 or CD44 (Table **S1**)  Supplementary Information
Genes (72): FGF21, JUN, FEN1, UCP3, MSRA, HMGB2, EIF5A2, ALDH1A3, FGFR1, MAPK8, KLF4, CDC42, ARHGAP1, POU1F1, NANOG, BUB1B, PPM1D, PCNA, PAPPA, NUDT1, PYCR1, ALDH1A1, STUB1, ESR1, BMI1, ADCY5, HDAC1, SIRT1, DGAT1, SIRT7, GHRHR, TERF2, PPP1CA, NCOR2, FGF23, TP53BP1, NFE2L2, GPX1, TOP3B, GRN, HOXC4, SOX2, GCLM, TPP2, TRPV1, HSPD1, HSPA8, CLU, GCLC, NOG, UCP2, SIN3A, DBN1, HTRA2, SIRT6, C1QA, MAPK14, IKBKB, IGFBP2, IL6, H2AX, CCN2, SOCS2, ATR, IL7, CCNA2, CD44, GPX4, JAK2, XRCC5, LMNB1, LEPR

Column: 41388_2018_370_MOESM14_ESM.xlsx-GenAge_Human_Genes_list-ERCC1
Caption: Supplementary Table S3
Genes (303): SDHC, SIRT3, BAK1, HESX1, PRKCD, DHX36, IL7, RELA, SPRTN, IL2, EGR1, CSNK1E, CTNNB1, MAPK14, CDC42, RAD52, HIF1A, MAPK9, PIN1, STAT3, TCF3, STK11, APOE, HOXB7, TBP, APOC3, NUDT1, INSR, PMCH, SIRT6, CDKN2B, MXI1, ERCC3, EIF5A2, BCL2, TRPV1, TOP2A, IRS2, GSTA4, EGFR, SUN1, IGF1, PSEN1, DDIT3, EMD, PRKDC, NR3C1, FOXO3, NFKB2, MAPT, CACNA1A, PPARA, ESR1, ERBB2, NFKB1, APTX, IGFBP3, MT-CO1, HDAC3, HTT, FOS, NGF, RB1, C1QA, JUND, FGF23, IL7R, YWHAZ, MDM2, CDKN1A, PARP1, GSK3B, GPX4, CISD2, BUB1B, LRP2, A2M, POLG, CREB1, PTK2, PDGFRA, MIF, FEN1, PCNA, NBN, BSCL2, TP63, ERCC8, SNCG, SIN3A, IGF1R, ERCC5, PTK2B, PLCG2, MYC, SHC1, PPARGC1A, MED1, E2F1, GH1, ATM, TFAP2A, AIFM1, TOP2B, UCP2, TGFB1, SOCS2, CLOCK, MT1E, HDAC1, JUN, AGPAT2, XPA, STAT5B, PPP1CA, HSPA9, ELN, MLH1, EEF1E1, BRCA1, TNF, NRG1, BMI1, UCHL1, PPM1D, LMNA, HTRA2, VCP, PML, CNR1, IGF2, HSF1, MSRA, MXD1, DBN1, S100B, STUB1, KL, PYCR1, LMNB1, HMGB1, CCN2, RGN, SLC13A1, GPX1, CTF1, POLA1, EPS8, GCLM, TXN, SOD2, PRKCA, LEPR, PPARG, CHEK2, CEBPA, ERCC2, FGF21, DGAT1, MAPK3, WRN, NGFR, PLAU, GRB2, PTPN1, SOD1, CDK7, TPP2, PON1, BLM, STAT5A, PAPPA, IGFBP2, JAK2, ERCC4, TP73, EP300, SSTR3, MTOR, ABL1, IL6, AKT1, GSS, COQ7, SERPINE1, RPA1, SQSTM1, BUB3, PTGS2, MAPK8, SUMO1, TP53BP1, PROP1, CREBBP, FGFR1, GHRHR, HRAS, EEF1A1, XRCC5, INS, RICTOR, GSTP1, HMGB2, ZMPSTE24, GSR, IL2RG, GCLC, GSK3A, UCP1, BDNF, NOG, VEGFA, BRCA2, RAE1, DLL3, NFE2L2, EPOR, HELLS, TFDP1, NCOR2, GRN, FOXO1, HOXC4, CDK1, PTEN, EFEMP1, PIK3CB, HIC1, TP53, POLD1, POU1F1, IRS1, TOP3B, PDGFB, NCOR1, PTPN11, XRCC6, CAT, HBP1, HSP90AA1, PCMT1, NFKBIA, ATR, HSPA1A, FOXM1, PDPK1, TOP1, ATF2, EEF2, MAP3K5, SST, UBB, TERF2, RET, KCNA3, ATP5PO, CLU, PRDX1, PDGFRB, GTF2H2, FOXO4, HSPA8, HDAC2, PEX5, BMAL1, ERCC6, RAD51, TRAP1, POLB, AGTR1, APP, BAX, PIK3R1, H2AX, SIRT1, HSPA1B, CDKN2A, UBE2I, TAF1, NFE2L1, LEP, TERT, FLT1, PCK1, IKBKB, ADCY5, FAS, SP1, EGF, ARHGAP1, CCNA2, CETP, GHRH, APEX1, CEBPB, AR, PIK3CA, GHR, MAX, UCP3, TERF1, SIRT7, HSPD1

Column: 41388_2018_370_MOESM14_ESM.xlsx-KLF4_related-KLF4
Caption: Supplementary Table S3
Genes (22): FEN1, UBE2I, HDAC1, BCL2, RAD51, BLM, TOP2A, STAT5B, H2AX, GDF11, ERCC4, TBP, ERCC3, TP53BP1, E2F1, SIRT1, LMNB1, PIN1, PARP1, FOXM1, HSP90AA1, SIN3A

Column: 41388_2018_370_MOESM14_ESM.xlsx-ALDH1A1-3-ALDH1A1
Caption: Supplementary Table S3
Genes (30): SIRT3, NR3C1, SIRT1, HRAS, MSRA, GDF11, GTF2H2, ERCC8, EIF5A2, PIN1, TERF1, UBE2I, MAX, HSP90AA1, SIN3A, WRN, CREBBP, PTEN, TP53, TBP, HOXC4, ALDH1A3, CTNNB1, FOXM1, IRS1, TOP2A, BLM, RET, IKBKB, PARP1

Column: 41388_2018_370_MOESM14_ESM.xlsx-NANOG-NANOG
Caption: Supplementary Table S3
Genes (18): HIF1A, STAT5A, TOP2A, IL7R, HELLS, TXN, NR3C1, EIF5A2, BRCA2, FEN1, IGFBP3, POLD1, PPARA, NFE2L2, BLM, TERF2, GDF11, RPA1

Column: 41388_2018_370_MOESM14_ESM.xlsx-SOX2-ERCC1
Caption: Supplementary Table S3
Genes (19): CEBPB, MYC, TXN, SHC1, BRCA2, NR3C1, IGFBP3, NFE2L2, STAT3, NFKB1, HIF1A, IL7R, LMNA, CLOCK, ATM, EGR1, STAT5A, PLAU, SOX2

Column: 41388_2018_370_MOESM14_ESM.xlsx-CD44-CD44
Caption: Supplementary Table S3
Genes (20): MAX, HOXB7, IKBKB, STUB1, TP73, HBP1, PROP1, MDM2, IGF2, CREBBP, SIRT7, DGAT1, RET, FOXO4, AKT1, SP1, PTEN, ADCY5, SST, CEBPA
